Paper: PMC7191190
Gene lists read by software from the paper's tables and supplementary files (Rummagene). Names were converted to human gene symbols, whatever the organism studied; row order is not kept.

Column: MOL2-14-933-s004.docx-0-Symbol
Caption: performed by correlating sample methylation profiles across centroid CpGs to each cluster centroid (Table **S3**)  Table S1. List of immune cell type associated CpGs with corresponding gene and associated cell type information. Table S2. Clinical characteristics for immune‐methylation clusters (Lund cohort). Table S3. Overlap between Lund gene expression phenotypes and Lund immune‐methylation clusters. Table S4. List of centroid CpGs with methylation β values for each cluster. Table S5. Overlap between TCGA gene expression classes and TCGA immune‐methylation clusters. Appendix S1. Supplementary methods  Click here for additional data file
Genes (67): AIF1 CPA3 PRF1 ADAM8 CD101 FERMT3 CXCR5 NCF2 ANKRD22 AMT NKG7 CD22 CTSZ FGR ITGAM CD72 GNLY POU2AF1 PARVG RCSD1 TYROBP HLA-DMB CD8A VNN1 RALB TRAF1 PTAFR LIME1 IL17RE WNT5B CD160 SPIB GLUL LTC4S STAB1 GASK1B RETREG1 CD79B IL1RN ADAP2 FASLG POU2F2 ARHGAP25 CXCR6 FCGR2A ITGB2 CD7 SLCO2B1 BLK LCK CNPY3 EVI5 SPOCK2 C5AR2 IL18BP IL21R ACP5 ITGA2B SIT1 KLRK1 NIBAN3 CD19 STAT4 AHCYL1 CLEC17A CD28 CD38
